Paper: PMC10983113
Gene lists read by software from the paper's tables and supplementary files (Rummagene). Names were converted to human gene symbols, whatever the organism studied; row order is not kept.

Column: mmc1.pdf-4-Pro-inflammation; mmc4.pdf-29-Pro-inflammation
Genes (6): CRP, IL6, MBL2, MIF, PGLYRP1, S100A8

Column: mmc1.pdf-4-Chemokines; mmc4.pdf-29-Chemokines
Genes (9): CCL14, CCL2, CCL4, CXCL1, CXCL16, CXCL5, CXCL6, CXCL8, PPBP

Column: mmc1.pdf-4-Fibrosis-associated; mmc4.pdf-29-Fibrosis-associated
Genes (8): FAP, MMP10, MMP13, MMP3, MMP7, MMP8, MMP9, TIMP1

Column: mmc1.pdf-4-GFs; mmc4.pdf-29-GFs
Genes (5): GDF15, HGF, PTN, SPP1, TNFRSF11B
